Gene lists read by software from the paper's tables and supplementary files (Rummagene). Names were converted to human gene symbols, whatever the organism studied; row order is not kept.

Genes (447): CCDC24, RASGEF1A, DYRK3, DACT1, MOB1B, CNTN3, RRAGB, TADA1, TAF7L, KL, SLC26A11, KCNA4, GLRA3, CD200, TCTN1, CRYM, EHBP1L1, GPRIN2, DLL3, STON2, ARL9, GPR39, OCA2, FSIP1, LOC728392, DRC5, MYB, BIRC3, LYPD1, CALML3, MCHR2, NPTX1, PNMA5, GSTM1, INTU, EFHC2, KIF21B, ANKDD1A, TMEM17, PTGFR, TRIB3, C1QL2, LRRIQ1, PKIB, LAMP5, HDIP1, DNAH14, RPS6KA6, BRINP3, IGSF22, F12, MMD, PLXDC2, CD247, ATP2B4, CDCA7, C22orf23, GABRB1, TRHR, PTPN9, EGFL6, NPPA, GLT8D2, LRMDA, RBP4, MYBPC1, SST, STK17A, MRAS, CIP2A, SSTR1, PTPRQ, GHR, RD3, SHC2, FAM149A, UNC5D, TMEM238, MAP3K19, SPRY1, ZNF831, GLRA2, ATP8A2, LDAF1, KLHDC8B, FGGY, PRKG1, NEURL1B, PROC, ATXN10, ARHGAP18, SYNPR, TPX2, PTCH1, FABP5, TENM1, HECTD2, MYRIP, RDH10, ELL3, SDC3, FKBP1A, SEMA4A, MORN3, LY6H, SHANK1, RPAP3, CAMKV, GABRB3, TTC9B, CDK20, MESP1, XKR4, GPRIN1, SLA, IMPACT, GNG2, RALGPS2, FAM229B, C2orf80, ZCCHC18, TMEM130, CARTPT, DHDH, PABIR3, BLCAP, RAB36, MAGED4B, GSTM2, ARHGAP6, GLI1, PTPRN, GTF2F2, SCN3A, DNAAF10, IHH, RGMB, SEMA3D, GDA, GULP1, ZCCHC17, NELL1, ACADL, TMEM54, CALHM6, BORCS7, GUCA1A, RIPOR2, ROBO1, PITPNM2, PLXNC1, SHF, AK8, SLN, ADCY2, PDYN, ADCYAP1R1, RGS22, PRKCG, ZNRF1, DMGDH, KCNG1, PACRG, SAG, PRSS23, ANKRD6, SLF1, SEMA4F, PTER, LRRC73, CFAP119, RUNX1T1, PPIL6, PTPRO, RHBDD2, PYGL, LIPH, OXTR, LUZP2, TRAIP, FXYD6, LINGO2, TMEM91, RPL39L, ANKRD55, PNCK, NABP1, TP53BP1, UPP2, UCHL1, TMEM107, SEL1L2, HMGCR, SLC15A2, TMEM215, CSMD3, BPHL, NUDT11, SLC16A2, STX1A, TMEM59L, WNT10B, CXXC4, PPM1N, HPCAL4, BCL2A1, NDN, PCDH8, KLHL1, LRFN2, CACNA2D1, ZNF391, STAC, RAE1, MAP2K1, PEG10, DNAAF1, TLL1, NECAB2, ASCL2, ASTN1, NPTX2, TTC23L, GLI2, ESYT3, RGR, DYDC2, GSPT2, PCDH19, IDNK, C1QL1, CLXN, EID2B, TUSC3, MMAA, FILIP1, TAFA1, MAGED1, NIT2, MEST, SLC26A4, SCGN, MAMLD1, HRH1, SLC27A2, PLB1, HTR2C, C1QTNF2, SLC60A1, PALMD, PTPRR, GABRA3, FSTL5, RAB27B, GOLT1A, SNX7, DDX25, SYN2, SPATA4, CIMAP3, COL23A1, CIMIP6, BEX1, AMZ1, SPATA1, CAMK2D, PPM1M, GPD2, NNAT, SOX11, YWHAH, RIIAD1, DGKA, VWA5A, SCN9A, OPRM1, SLC30A10, PITPNM3, DSEL, CFAP251, MYO16, PRDM12, TXLNB, SYT10, RADX, TRIM36, NOL4, TMEM106C, IL13RA2, TMEM47, KCTD12, CFAP100, PGAP1, MRTFB, TDRD5, EPHA6, SLC7A4, PGRMC1, B9D1, LYZL4, PANX1, SLC16A8, KCTD4, DAPL1, TMEM255A, HBQ1, ZCCHC12, PKIA, CADM1, DMRTC1B, MAN1A1, KLHDC8A, ALKAL2, DRC1, DYNLT2B, MRC1, CRLF1, CD24, LRRC24, IRX2, CCDC196, FBXO3, ASS1, FAM117A, PAFAH1B3, MECOM, THRA, RSPH14, RNF150, GDPD2, ACVR2A, NUDT10, RMI2, FADS3, GOLM1, GAP43, ODAD2, LYRM9, HACD4, DOK6, AKAP5, RTL9, NAF1, CALCR, RIMBP2, CRMP1, RBM24, TUBB2A, ARHGAP28, ARMCX2, NANOS1, NAV3, FABP7, SFTPD, CROT, XK, GUCY1B1, PPEF1, GPR160, ST6GALNAC5, DACH2, CMAS, GLCE, GLUD2, PGM2L1, USP11, CFAP90, CDH9, NEXMIF, NEK2, ERICH3, S100Z, PYDC1, CENPF, TBC1D24, ASIC2, ZNF215, ARL10, CETN2, CFAP144, SLC35F2, DIRAS3, CFAP300, CFAP52, KLHL35, DMC1, MACROD2, GLP2R, TTC8, DCLK3, AK7, GABRA5, FAM181A, CSPG5, CACNA1S, B3GALNT1, DUSP26, TDRD9, ATE1, SSTR2, PIM2, VPS37D, MLIP, CENPVL1, DNAAF19, MAPK1, SYT16, RAPGEF4, SCIN, TRIM71, NUDT17, NOPCHAP1, TMEM272, GARIN1B, DAW1, SEZ6L, ICAM5, CHCHD6, CLSPN, SAMD3, WDR54, COL21A1, CFAP276, SVOP, BEX2, FNDC9, SHCBP1, CELF6, CYP2C19, CHAF1B, CYS1, ZFTA, FAM110C, MBLAC2, PPP1R42, OPRK1, GLOD4, BAIAP3, CCNA1, UHMK1, HES5, ZMYND10, FAM241B, ANKRD50, SLIT1, RAB3C, GABRG1
Column: 41467_2018_3811_MOESM3_ESM.xlsx-AHBA_CortStriat_Overlap-Limbic
Caption: 2587, somato/motor = 532, ventral attention = 30, dorsal attention = 39, control = **1**  Supplementary Data 1

Genes (100): NUDT8, GJB1, PRMT7, PIP5KL1, CDK2AP1, PCDH12, PVALB, RHBDL3, SOHLH1, STARD5, HSD11B1, MMP15, COQ10B, CDH6, ABTB2, PTPRH, FBXO32, SHD, EMILIN2, DMRTC2, ESRRA, FAM135B, IDI2, EEPD1, KLK6, GARIN5A, NEXN, FAM131B, TMEM139, USH1C, CDH7, RCAN2, PCP4, GPR158, HR, ANK1, TESC, AK2, MRGPRF, KLF9, NEB, GUCA2B, ULK3, OSBPL6, MTMR2, TANC1, AKAIN1, CNDP1, QDPR, EIF5A2, MYOF, DMBT1, PLCB4, RASSF2, SMYD2, LCP2, KNG1, HMBS, TMEM184C, TMEM145, NFE2L3, ASPNAT, FAM78A, MYLK, SLC24A2, MOBP, GJC2, TMEM273, ECM1, PCSK1, CPPED1, CUX1, SLC5A11, SPP1, DMRT2, TRPC3, MITF, ZNF385D, TPBG, SCN1B, SYT15, DUS1L, SPSB1, TRAK2, SYNE4, ITM2A, ST3GAL6, ANXA6, SLC16A3, ABHD6, SEMA7A, CPLX1, DCAF8L2, RAB37, CCDC150, CDR2L, BACE2, SPHK2, AFF1, EMB
Column: 41467_2018_3811_MOESM3_ESM.xlsx-AHBA_CortStriat_Overlap-SomMot
Caption: 2587, somato/motor = 532, ventral attention = 30, dorsal attention = 39, control = **1**  Supplementary Data 1

Genes (64): KCNG1, UNC5D, EPHA6, IRX2, SOX11, DACT1, RUNX1T1, NANOS1, SLC27A2, UPP2, TRHR, CD200, TMEM91, CDH9, OPRM1, UCHL1, CD24, KLHDC8A, NDN, LY6H, SYN2, SAMD3, SLN, SHANK1, FSIP1, SYNPR, GAP43, CFAP144, STAC, KCNA4, RTL9, GLRA3, SST, CNTN3, PKIB, OXTR, CELF6, OPRK1, CRMP1, CFAP90, GDA, CAMKV, DCLK3, KLHL1, CACNA2D1, GABRA5, VWA5A, MESP1, TMEM130, RGMB, GLRA2, SSTR2, HTR2C, SLIT1, ANKRD55, PGM2L1, NPTX1, SCN9A, NELL1, TMEM59L, GNG2, GPRIN1, BAIAP3, RAB3C
Column: 41467_2018_3811_MOESM3_ESM.xlsx-Limbic_cellType-Human_Gene_Symbol
Caption: 2587, somato/motor = 532, ventral attention = 30, dorsal attention = 39, control = **1**  Supplementary Data 1

Genes (19): GABRG1, PTCH1, FABP7, RIIAD1, ARL9, GLUD2, HES5, STON2, EGFL6, SLC30A10, AK7, ST6GALNAC5, FAM181A, PPIL6, GLI1, GDPD2, GLI2, GABRB1, SLC15A2
Column: 41467_2018_3811_MOESM3_ESM.xlsx-Limbic_cellType-Human_Gene_Symbol_1
Caption: 2587, somato/motor = 532, ventral attention = 30, dorsal attention = 39, control = **1**  Supplementary Data 1

Genes (13): PYDC1, BCL2A1, ASCL2, PLXDC2, CACNA1S, SLA, KLHDC8B, LIPH, GOLM1, GUCA1A, CALHM6, SAG, KCTD12
Column: 41467_2018_3811_MOESM3_ESM.xlsx-Limbic_cellType-Human_Gene_Symbol_2
Caption: 2587, somato/motor = 532, ventral attention = 30, dorsal attention = 39, control = **1**  Supplementary Data 1

Genes (14): PALMD, ARHGAP28, MRTFB, SLC35F2, ARHGAP18, DMGDH, SPATA4, TRIB3, RPAP3, FILIP1, DAPL1, RD3, PPEF1, MECOM
Column: 41467_2018_3811_MOESM3_ESM.xlsx-Limbic_cellType-Human_Gene_Symbol_3
Caption: 2587, somato/motor = 532, ventral attention = 30, dorsal attention = 39, control = **1**  Supplementary Data 1

Genes (10): DLL3, C1QL2, MYBPC1, NUDT17, CSMD3, SSTR1, C1QL1, CYS1, KL, SDC3
Column: 41467_2018_3811_MOESM3_ESM.xlsx-Limbic_cellType-Human_Gene_Symbol_4
Caption: 2587, somato/motor = 532, ventral attention = 30, dorsal attention = 39, control = **1**  Supplementary Data 1

Genes (320): B9D1, FXYD6, DUSP26, NPTX2, PACRG, CYP2C19, OCA2, MYBPC1, MOB1B, PDYN, ZNF215, GLCE, IRX2, SHANK1, GNG2, FAM110C, LINGO2, FADS3, CXXC4, ARHGAP28, YWHAH, BLCAP, TMEM107, HBQ1, OPRK1, STK17A, HECTD2, BAIAP3, ARL10, PNMA5, VWA5A, DSEL, MYB, KLHDC8A, PLXDC2, SLC26A4, SVOP, SYN2, HPCAL4, ZNF391, PTPRR, DACH2, PTER, KLHDC8B, PGM2L1, RAB27B, CFAP300, SNX7, SDC3, STON2, PTGFR, CDCA7, ACADL, SCN9A, NEURL1B, SPRY1, UNC5D, SAG, PCDH8, DDX25, ZCCHC17, TMEM59L, LYRM9, RNF150, COL21A1, GABRB1, RALGPS2, ASTN1, SYT16, TTC23L, GABRB3, TAFA1, MBLAC2, NUDT10, MAGED1, NAF1, RDH10, CELF6, MRTFB, CFAP100, MESP1, RPS6KA6, EHBP1L1, PAFAH1B3, GLT8D2, NUDT17, DRC1, CFAP251, KLHL35, DYNLT2B, FILIP1, ADCYAP1R1, TTC8, MAP3K19, GULP1, FGGY, SLC60A1, RADX, GDPD2, ARMCX2, KCTD12, MYO16, GOLM1, ANKRD6, PPIL6, CACNA2D1, NDN, ZCCHC12, LRMDA, IGSF22, PYGL, PRKG1, PITPNM3, TRIB3, BEX2, CCDC24, AMZ1, LRFN2, C1QL2, ARHGAP6, SPATA1, KCTD4, EGFL6, STAC, IL13RA2, DLL3, NAV3, AK8, HTR2C, ASIC2, SAMD3, GTF2F2, LY6H, GPRIN2, RPAP3, FSIP1, CLSPN, ZMYND10, FABP5, RSPH14, SEMA4A, SLIT1, DYRK3, RIPOR2, TCTN1, PTCH1, MAMLD1, RRAGB, F12, CACNA1S, RGMB, CHAF1B, FABP7, EPHA6, FNDC9, MRAS, TLL1, NEK2, CLXN, RAB3C, TMEM47, CHCHD6, FBXO3, WNT10B, ST6GALNAC5, HACD4, CD247, ANKRD50, GHR, RUNX1T1, CYS1, TENM1, NELL1, RAE1, LAMP5, LYZL4, PTPN9, CIMAP3, CAMKV, SST, RGS22, BIRC3, PRSS23, PNCK, SLC16A8, SSTR2, NECAB2, TAF7L, MECOM, CRLF1, FAM229B, CIMIP6, ATP2B4, GPD2, MEST, NEXMIF, DRC5, TP53BP1, SHF, UPP2, GLI1, C1QL1, SYNPR, ZNF831, HMGCR, DOK6, IDNK, ATP8A2, GUCY1B1, DYDC2, TUBB2A, CADM1, GABRA3, DIRAS3, BORCS7, CETN2, GPRIN1, TMEM91, RBM24, PKIB, NABP1, PKIA, SLC15A2, SCGN, MMD, ACVR2A, SSTR1, CARTPT, ATXN10, USP11, KCNA4, SLC35F2, PALMD, TPX2, CDH9, HRH1, CMAS, CALCR, CAMK2D, BRINP3, NOPCHAP1, SLA, PITPNM2, ODAD2, PPEF1, TMEM215, PGAP1, TBC1D24, TMEM255A, CFAP52, CNTN3, GABRA5, SEMA3D, CCNA1, UCHL1, FAM117A, TDRD9, CALHM6, RIIAD1, HDIP1, RAPGEF4, SCIN, KLHL1, CRYM, ALKAL2, SOX11, RGR, XK, SCN3A, ARL9, SLC30A10, DMRTC1B, GLOD4, NUDT11, RASGEF1A, CENPF, WDR54, PIM2, MAPK1, SLC7A4, RIMBP2, MAP2K1, ROBO1, PTPRN, TUSC3, GARIN1B, BPHL, ZNRF1, CFAP90, SLF1, EFHC2, NPPA, RHBDD2, ARHGAP18, GPR160, CSPG5, MACROD2, GSTM2, DACT1, UHMK1, DGKA, SLC27A2, FSTL5, NPTX1, CIP2A, TRIM36, LRRC73, OPRM1, KL, PGRMC1, CD200, ADCY2, LDAF1, FAM241B, ESYT3, GLRA3, GAP43, SLC16A2, SHCBP1, PANX1
Column: 41467_2018_3811_MOESM3_ESM.xlsx-Limbic_layerSpecific-Unnamed_0
Caption: 2587, somato/motor = 532, ventral attention = 30, dorsal attention = 39, control = **1**  Supplementary Data 1

Paper: PMC5897339 (part 4 of 4)
